Paper: PMC7146901
Gene lists read by software from the paper's tables and supplementary files (Rummagene). Names were converted to human gene symbols, whatever the organism studied; row order is not kept.

Column: 12920_2020_Article_710.nxml--Gene
Caption: pathogenic or pathogenic appeared in LLFS at similar frequencies to general population frequencies (Table **1**)  Pathogenic and likely pathogenic classified variants identified in Long Life Family StudyBRCA1SDHCCPT2ACADMACADVLATMSUMF1WRN
Genes (8): ATM ACADM SDHC ACADVL CPT2 WRN BRCA1 SUMF1
